Paper: PMC10104878 (part 94 of 99)
Source: Rummagene, which extracts columns of genes from supplementary tables. Genes are given as human symbols even where the study used another organism, and not in the table's order.

Column: 41419_2023_5788_MOESM4_ESM.txt--Unnamed_4
Caption: combining the ARACNe inferred TF targets and the TF target database (ARACNe_hTFtarget_combined, Supplementary Table **S3**)  Supplementary Table S3
Genes (181): DENND1C MN1 BCL3 BAIAP2L1 SGF29 GRK6 LATS1 NSD2 DUSP28 KRCC1 NID2 HLA-DOA NUSAP1 SLC16A11 TNFRSF1A PITX3 CHEK1 BICD1 CLINT1 BLZF1 PAF1 ZFP36 FGD6 C1orf116 WWTR1 RAD54L2 E2F2 ADAM15 EXOSC5 SPI1 SKI DAO CDC14B ABHD8 NDRG1 MAST4 MYH9 ACAA2 PPAN MAPKAP1 DNMBP RLF MVK RBM10 JAK2 CHRNE IL15RA FOS IRF2BP1 TSPAN12 SAG NPC1 TRIB2 PPP1R16B VDR ALG9 FARS2 RAB8A DAXX SAMD4A SETD1A ATF3 ADRA1D GRB7 TMEM184A CAVIN1 CRYBG2 GLTPD2 CIMAP2 DRC3 NFATC2IP PTGER1 SUSD6 SH2B3 AFF1 JPH2 CASC3 POLD3 SKAP1 FKBP4 AGPAT3 FBXO11 CD55 FNBP1 ERI3 TIE1 MED12 OSBPL7 HOXA2 BPTF SFMBT1 MYL11 ECHDC3 ANKFY1 ANPEP JAK1 CSNK1D PHF11 ENTPD2 NUMA1 EIF4B TBC1D15 U2AF2 FCHSD2 MAD2L1BP PTP4A2 LIMS1 SPINT1 AGTRAP CBX5 FZR1 SFT2D3 CLIC4 PLAGL1 LARP1 LPP MYO1G FKBP10 ERCC8 F2 CDC6 MYO9A EXOC3L2 NOP16 SF1 SYMPK HDHD2 DUSP6 BTN2A2 GCNT1 MPIG6B SP1 SLC1A5 CDK4 CNGA1 HAAO LUZP1 TUBB2B SSBP3 RFX2 CCNB2 SMARCD1 ICAM4 C14orf93 NDEL1 CD44 LAMB1 PPP1R15A FOSB B4GALNT3 PLSCR1 SSR1 CD7 NOCT SMAD3 APOL1 CRKL CLK3 NEK9 TACC1 CITED4 MED13 ATP5F1D IGF2BP3 LYL1 FOLR3 P2RX6 ATXN2 GTF2IRD1 DEF6 PHF1 ANP32B COL9A3 NKIRAS2 PSAT1 ALDH3B1 IDH3A ITPR1 LIMK1 CTDSPL VAC14

Column: 41419_2023_5788_MOESM4_ESM.txt--Unnamed_5
Caption: combining the ARACNe inferred TF targets and the TF target database (ARACNe_hTFtarget_combined, Supplementary Table **S3**)  Supplementary Table S3
Genes (170): NRP2 ADAT1 TCF4 H4C2 RHOF DPP9 BAHCC1 SLC1A5 ESPL1 RPS2 GPR137 DTL TRPV2 RTEL1 EEF1G H1-6 CAPN10 POLR3D MAN2B2 ADRB2 KRT35 ARHGAP12 ZNF552 APOC2 MARK3 CDH16 CAVIN1 DSE CCDC106 CDC37 DNAJB2 FOXO1 TOX3 BCL7A RHBDL1 ERF LXN KIFC1 IRF9 IFITM3 WARS1 ABHD8 TCF12 SEMA4G CDK9 UPK3A FGFR1 MAT2A H2AC16 TRIT1 CCN1 TRIM22 PPP1CA BICD2 KMT5A ZNRF1 SAMD12 PRMT5 TBL1XR1 DNAJB1 BAZ2A STIL PLEKHG6 HYOU1 KBTBD2 TGFB1 BCL11B LYPD3 ZBTB32 SLC35B2 INCENP TCF7L2 NANOS3 PLCXD2 SLC7A7 KREMEN2 AMHR2 ISCA1 SOX12 STAT6 BTN3A3 TGOLN2 TMEM43 NR2F6 GZMM C1RL TMEM39B ZBTB7B NRL PSMB10 GARRE1 EPN3 GTPBP3 CTF1 HDAC4 IL2RG IGF2BP3 PVRIG AAAS ELF1 QTRT1 GCNT3 MTA2 MCFD2 TRIAP1 CBLC MEF2A MVP ACTR3 BCL11A S100A11 EPS8 FBRS SERPINE1 UPK2 AMPD3 MCM3AP RHBDD3 C5AR1 LCK GALNS FOXP1 FGF18 ANXA2 ATP6V0A1 GOLPH3 DICER1 ADGRA3 HNRNPA2B1 S100P PIK3R3 MICAL2 CTCF DMPK LAMA3 MYO1F ITGB5 PRR18 BCL3 AHNAK2 MMP16 HMGB1 RBPJL LARP1 MED13L CALML5 USPL1 ZFP36 PRRT2 PARD6A ADGRA2 SEC14L1 PRSS22 ACAN SETD5 SLC5A5 GTF2I KIF2C EHD2 CACNB3 MKNK2 NDOR1 POLDIP3 FSD1 COPZ2 TMEM44 BATF MCL1 LMNA SMARCA4

Column: 41419_2023_5788_MOESM4_ESM.txt--Unnamed_6
Caption: combining the ARACNe inferred TF targets and the TF target database (ARACNe_hTFtarget_combined, Supplementary Table **S3**)  Supplementary Table S3
Genes (162): CDH5 DNAJC18 TNFAIP3 TMED10 CEP55 NUF2 ZNF428 VARS1 TTLL6 FPR1 PSMA5 FN1 TUBGCP2 SHC1 EIF4EBP1 TRIM26 DNAJB1 BCL2 TCF4 RECQL5 SOS1 LAMC2 RACGAP1 BCL3 IGFBP6 AXL GIMAP2 RUBCN TRAF3IP3 NPPB CLDN7 FAM111B C1orf35 ITGA5 FLII FNDC8 MYO1B GADD45B RBBP4 RAB25 CASZ1 VAMP8 FAP CXXC1 DNM2 CD44 TRIM9 PMPCA MAFF LGALS9 DUSP1 CCR7 CHEK1 NUMA1 ICAM4 CHCT1 LIPH AHNAK2 DUSP5 SLC1A5 ABAT PTMA TLR9 ZMYND10 HPD CHD7 NINJ2 UBE2I SPATA12 ARHGEF7 CEP68 KDELR1 HDAC5 BLK H3C11 SLC25A33 CASP1 STK11 EIF3J FLI1 LRRFIP1 ALKBH6 ATP6V0E2 RREB1 PPP4R3A CHSY1 HLA-C PLCL2 IPO4 CEBPB CNPY4 TNS1 INSIG2 SAV1 CLK3 ZNF500 HIVEP2 SBNO2 FANCI ZFP36 NR2F6 MUC1 TBC1D8 FLNB RUFY3 CDC42SE1 SIPA1L1 CCDC85B PPAT CRELD2 RBL2 VCAN ARL6IP6 POGZ RNF208 GPR108 RIN2 PRRX2 HMG20B MBD5 SH2D3A GTF2IRD1 UBE2D2 CDC42BPG CREB1 TCOF1 RPL3L FANCA LMAN1L TRIM31 STAT5B DYNLT2 ABCA1 NCBP3 DMPK SYNGR4 KMT5B OAS3 PNMT GARNL3 SEMA3C RAC2 CALML5 MAPK14 AHCYL1 CRK SCAND1 CD74 PROZ VASP TCTN2 RAB4B KLF3 C1orf105 LRIG1 NECTIN1 CDC42 CXCL10 CLIC1 MSLN ING1 CFDP1

Column: 41419_2023_5788_MOESM4_ESM.txt--Unnamed_7
Caption: combining the ARACNe inferred TF targets and the TF target database (ARACNe_hTFtarget_combined, Supplementary Table **S3**)  Supplementary Table S3
Genes (154): ATF5 XPO7 REPIN1 HERPUD1 ZFAND1 CLIC1 RREB1 SLC29A1 C2orf42 RNF111 SAMHD1 FMNL1 CAMSAP1 IPO4 TBC1D4 PDP2 GUCA2A JUNB GANAB NUMA1 MLLT1 GRB2 CNNM4 MLXIPL ZNF22 ANXA9 ELF3 RNF144A CAVIN1 DDX27 UPK2 BIRC5 UBAC1 ELOF1 C19orf33 NRXN2 GARIN4 PKD2L1 ARHGEF1 FOXJ1 MYH9 ANG ST7L ESS2 TAPBPL GCDH ATP5F1D SNAPC4 POGZ BTN2A1 ADAM15 IVD KIF22 AXIN1 YAF2 JAK3 DNMBP UNC13D CAPRIN1 DBN1 FANCI FHL2 PER1 DAZAP1 OBSL1 GALNT2 DDIT4 TPD52L2 RNF213 VPS26C FBXL18 DAG1 IER3 NPBWR2 IL2RA CTDSP2 SYNCRIP EMSY S100A11 CD59 YKT6 CDC6 PRKCD DNM2 SWAP70 MEX3A SCO2 GET3 CCT3 PRR14 MAML1 SLC1A5 TAP1 HEXIM1 RBPJL MYC TMC4 KIFC1 VARS1 HDGF ZNF771 TNFRSF10B RNF19B SPN KCNK6 WBP2 SLC33A1 H2AX KAZALD1 BOP1 NID2 H3C4 TTYH3 PRKACA LENEP CCN1 APOC3 P2RY2 PHLDA2 NOS3 FOXP1 WIPF1 GMPR2 PCDHGC3 GRK2 RAB3D HK2 FAU LRP5 TOM1L2 PIP5K1A NDOR1 GRN ZNF627 ILF3 ZNF689 EIF3B APOE C4BPB H4C13 ARF6 DHX37 BORCS6 MCL1 POLR2D CLCF1 SHROOM3 MARF1 C22orf15 LCP2 JUN PPP1R15A RAB5C AURKB

Column: 41419_2023_5788_MOESM4_ESM.txt--Unnamed_8
Caption: combining the ARACNe inferred TF targets and the TF target database (ARACNe_hTFtarget_combined, Supplementary Table **S3**)  Supplementary Table S3
Genes (152): ARRB1 CTCF UBE2H TRRAP CSNK1G3 FGFR4 STK11 AMDHD2 AHNAK MYH9 SMOX MVP SH2D3A C11orf24 FABP1 BBS1 TJP3 SLC16A5 ACSL5 CAVIN1 CTSW ETS1 SCAMP4 WDR90 LONRF1 SNX11 CCDC9 NFKB2 PRR3 VCPIP1 ACAP1 SLC22A7 MMP11 HIPK1 NCBP1 IFI6 HSH2D DHX16 ARHGAP29 ELAVL1 RGS1 PCLAF KLHL23 GPR137 ITGA2B SHC1 ZNF217 ANKRD60 AMPD2 NECTIN2 KIAA1217 PLAAT2 SERPINB1 GSK3A PPARD RPL18 TMCO4 AMIGO2 BCAT1 KRT15 FRMD8 RACGAP1 GUSB KRT18 LSM4 DOCK2 VCF1 ADAMTS9 GTSE1 LIF POLA1 SQLE PRDM15 C6orf136 CRIPTO CCDC88B CFAP410 ACADVL RBKS NRBF2 KHSRP SGCA BCL11A STK10 RFX7 GLT8D1 PPP4C TPBG ZNF561 MYO10 CBX2 IL12RB1 CEBPB HSPA1A TERF2 SHARPIN FOXH1 GALNT6 KLHL20 AVPR2 BBC3 GADD45A RSF1 IFNAR2 DNAJB11 DYNLT2 SLC12A7 SAMD9L SLC29A3 PRPF8 GATA3 NFKBIA PHB2 A3GALT2 SEMA4G SAG RPS2 SLF1 ANGEL1 IL4I1 SDHA EHMT1 NAGLU HLA-A RASGRP3 WAPL FURIN TCF12 ISG20 EWSR1 DCAF1 APOLD1 GLS BIK CS ARID1A RAB25 LRCH4 DPF1 ILF3 EEA1 SCPEP1 FHOD3 SNCG PPRC1 C1QTNF6 SET TRIM8 BTN3A1 EEF2K DVL1 COPS8

Column: 41419_2023_5788_MOESM4_ESM.txt--Unnamed_9
Caption: combining the ARACNe inferred TF targets and the TF target database (ARACNe_hTFtarget_combined, Supplementary Table **S3**)  Supplementary Table S3
Genes (147): KCNIP2 CNN3 VAMP5 HOOK2 SYTL2 COQ8B ATP2A3 PRDM1 SEPHS1 ADGRG6 AGAP3 CTSC S100A4 GRN TP53TG5 CYP2W1 MYH9 FDPS TDRKH PCK2 GNG11 NOC4L FUT2 KCNH4 ITGB2 DAB1 CYC1 MEF2A KLF2 PDCD4 UBL7 SULT2B1 TUBG2 ZNF771 BFSP1 FLNA HEXB CLK3 PRC1 NFKBIE NCOA5 PYGL KRT8 INTS3 CCDC9 KCND2 PGGT1B NAPA NEK4 ITGA7 COL27A1 NOCT KLHL22 B4GALT1 APBB3 SFPQ CHD4 PLD1 PCLAF ELK3 AAMP STK4 SYNGR4 EIF2AK2 KDELR2 IFITM3 BCL2L12 CABIN1 ANKRD24 TMCC1 HRH1 KRT80 DUSP6 RNF125 BIN2 NR2F1 MAPKAPK3 SACK1A NPEPL1 CENPB CBLC MT1X CDV3 ZC3H12A BHLHE40 LTBP3 TNNI3 BCL2L1 FOXK2 NFE2L2 GABARAP ACTN4 HMGN4 SH3RF1 STX10 RAB28 HCFC2 BRCA1 PTMA E2F2 ARPC5L FOSL1 ITPR3 FBXL15 LIFR SLC39A6 STARD5 SRC RPL19 BCOR LAMB2 MEX3A DUSP1 MKI67 LPIN3 TMEM185B IRAG2 H1-10 HCST SERTAD3 GPC2 LCP2 DVL2 KLHL25 CHD9 TFEB PPL BLK FOSL2 RAB11B ATXN7L1 TAP2 SARDH SH2B3 ENTPD7 SCAMP3 KNTC1 PLK3 SHKBP1 CXCL11 RNF43 EMP1 MICAL3 NOL7 UBE2Q1 ANAPC10 ARHGAP45

Column: 41419_2023_5788_MOESM4_ESM.txt--Unnamed_10
Caption: combining the ARACNe inferred TF targets and the TF target database (ARACNe_hTFtarget_combined, Supplementary Table **S3**)  Supplementary Table S3
Genes (140): LIN7C HLA-DMA GTF2E2 PLXNC1 TRIP4 PXN STUB1 FGD5 PSD4 DMWD ATAD5 LGALS9 DIPK2A CIDEB TBC1D2 GGA3 IGF2BP3 TGFB3 CDCA7L MLPH PIM1 SYNGR4 TDP1 VKORC1 EPS15 INPP5B UCK2 CBX2 POLR1D MICAL2 UBAC1 DTX3L GDAP2 CUEDC1 SART3 ZNF664 RCOR1 BBX SULT2B1 ZNF775 HSP90AB1 FCER2 ADRA1B SLC27A3 GPX2 SNTB1 MPL VGLL1 SFXN2 EPHA1 CDK2AP1 KLF10 APOC2 CCDC9 SUPT5H CDCA5 ITGA5 SPAG9 SLC1A5 ZNF224 MTAP HSPA9 DNAJB1 MDC1 UBXN8 PLTP RNF31 SLC16A5 HNRNPM MAP3K3 COTL1 MAPK8IP3 TBC1D10B KPNA5 STAT5A KCNN1 EPN1 CSNK1E MTUS1 VPS72 GTF2I TGFB1 INHBC ARID1A GAPDH MRPL41 CBLC STX4 DEDD2 IRF2BP1 LBR RXFP4 SART1 ALDH3B2 NCF2 CRY2 ISG20 GDI2 RFWD3 SCMH1 IRS2 NCOR2 ORAI3 TTK MCUB KLF6 PPTC7 CCN1 C1QTNF1 SOX12 APBB2 PNPLA6 ASPM FILIP1L MVP ZBTB11 MAF RAMP2 CD19 MGLL SAMD4B SPRY1 PTMS TUBA4B GPC2 MRPL36 IGFBP6 CFLAR NF1 RAC2 ZGPAT ACSM1 PMAIP1 ZFX NPHP1 FBXL18 PRMT1 CASZ1 RNF43 PTPN6

Column: 41419_2023_5788_MOESM4_ESM.txt--Unnamed_11
Caption: combining the ARACNe inferred TF targets and the TF target database (ARACNe_hTFtarget_combined, Supplementary Table **S3**)  Supplementary Table S3
Genes (138): PRX TNK2 PCBP1 ABCB9 ZNF696 RAB11B CLDN4 PDZK1 AMN1 COQ8B RUNX1 STX6 TRIO SLC4A1 PKMYT1 SUV39H2 RAP2B STAT3 ARHGAP30 VAV2 RGS16 LAMC3 PIK3R2 NOTCH1 GABARAP SSR1 DENND4B PDLIM3 GALNT6 NUAK1 OPA3 BDKRB1 INPP5B SH2D5 CLDN6 TFEB KLHL20 RASSF7 ARHGAP24 WNT5B ZNF652 BIRC3 ZFP36 PARP9 IGF2BP3 AHRR MLKL TSSK6 ZNF598 KLF6 MAFF DVL3 RAPGEFL1 AP1M1 BCL9 DGKB RORC CBX4 SACK1E KDSR EFNA5 DEF6 MKNK2 PDGFRB CYP2E1 CCDC136 FGF22 RNPEPL1 ADAMTSL4 ABCC2 AAMP GFER PTK2B ILF3 ABCC3 H2AX NEIL3 FURIN C6orf62 C14orf93 SLC12A6 TYROBP GRB10 MMRN2 GIN1 FOSL2 SNRPA1 YPEL3 TIMP1 VASN CFL1 DOT1L AQP3 RPS16 SCAMP3 MCL1 HIP1 CTNNAL1 DNM2 KRT15 FOSB STK11 CCNF GPR3 OAS1 RAB36 METTL4 ANK1 SSBP2 SP140 KIF20A PNPLA2 ERF TMEM44 ANXA9 PDLIM7 ATP2B1 RPIA OSBPL9 RHOBTB3 HES6 MDC1 IGFBP4 NFIX DOK4 GATA4 FOXJ1 FSTL1 ZFP36L1 SCAMP2 ANO9 CSK TRABD GRIN2D SERPINB1 SUB1 SAMD9 SLC25A40

Column: 41419_2023_5788_MOESM4_ESM.txt--Unnamed_12
Caption: combining the ARACNe inferred TF targets and the TF target database (ARACNe_hTFtarget_combined, Supplementary Table **S3**)  Supplementary Table S3
Genes (134): ZFP36 HES6 CREB3L4 ZNF653 DENND2D BAG5 ATF7 C19orf44 DSN1 ST6GAL1 PRX CSRP2 WDR1 PLSCR1 TLN1 POLR1B CSNK2A1 ARAP1 CYP1B1 HMGA1 KDELR2 DYNLT1 TSPAN32 IRF6 ARPC1B GPN1 BHLHE40 SH2B3 BCL6B IRF2 ELL NIT1 PYGL POU5F1 GPR68 TBC1D10B ASB4 DPP3 ZC3H4 HDAC5 TSSK3 RAB5B TREH DOT1L SGMS1 HBEGF LLGL2 CDKN1C MKNK2 ACTB KRT23 ZC3H3 CLU SUSD6 C3orf52 OAS1 CYP1A1 CPSF1 DQX1 PSTPIP1 PCBP2 MAST2 DUSP1 ZFYVE27 CHD7 SLC35E1 MEPCE JRK RAB3A ARHGDIB MYL9 MYCBPAP ALLC PTPRM CHMP4C DICER1 VEZF1 TNFRSF1A SLC67A1 SLC15A3 ETS2 U2AF2 PTPA TNFAIP3 PHKB GP9 E2F3 SIT1 POLD4 ZMIZ1 ADSS1 KIDINS220 FBF1 KDSR TIMELESS TIMP1 TBL2 GNRH2 CEBPB MAGED1 MLKL MARK2 PKMYT1 WDR37 RAC1 MYL11 MCL1 ZBTB37 FLVCR2 TBCB SLC25A19 FBXL8 C7orf25 KIF23 PAX8 CHSY1 ATP6V0A1 ENTR1 CDK3 CNOT1 FKBP8 G3BP1 KPNA4 ST3GAL1 PLXNB2 MICAL1 FOXO3 MCM8 ZSCAN20 SBNO2 SLC12A3 TACSTD2 PPIL2 WEE1

Column: 41419_2023_5788_MOESM4_ESM.txt--Unnamed_13
Caption: combining the ARACNe inferred TF targets and the TF target database (ARACNe_hTFtarget_combined, Supplementary Table **S3**)  Supplementary Table S3
Genes (130): TMEM123 PRC1 VASH2 ICAM5 RHOG TYMS SLK ZNF747 EPHA2 ICAM1 GNL1 RAPGEF3 SOD2 WDR81 PIK3R1 CDK10 RECQL4 SERPINB1 LAMA3 GRK2 ABCB9 FXYD3 ERBIN GSPT1 MTA2 FBP1 AKAP10 KCNAB3 EPB41 NFRKB SPINT1 UPF3A CBX7 TM9SF1 DBI HSPA14 EML2 FBXO24 LRCH4 PIK3R2 DLL1 SRRM2 TBC1D17 CREBL2 COL1A1 HROB PLXDC1 GPBP1L1 CREB1 EXOC4 PAFAH1B2 PSMA3 CDKL3 CASC3 LPP PRAP1 PTPN6 PXK ATP2A3 BCL3 SPATA6 YIF1A PARP14 CD55 NFKBIB PA2G4 SPRY1 ADRM1 MRTFA CLIC3 FLT3LG PDE4B CLCF1 EVPL SLC17A2 PLOD2 TUBA4B H2BC3 CLDN9 NAGS CDR2 ZNF230 RIPK1 AP1G2 MCM7 SCARF1 GEM KLF1 CARS1 FANCC MTM1 SOCS1 SLC34A1 PGF SPTY2D1 DNAH3 G3BP1 ADSS1 UBA7 OAS3 TRIM33 IL32 GADD45A GCNT1 TCAP ARHGAP45 AGRN HMGB1 ITGAL PRKACA KLF6 ALKBH2 TAPBPL HDAC6 MRM2 PPP1R12B CCDC9 S100A14 RHOF GRAMD1A LMNB2 MAP3K8 SP4 LGALS1 SACS CASP10 GP1BA WDR82 ZNF500 THOC6

Column: 41419_2023_5788_MOESM4_ESM.txt--Unnamed_14
Caption: combining the ARACNe inferred TF targets and the TF target database (ARACNe_hTFtarget_combined, Supplementary Table **S3**)  Supplementary Table S3
Genes (126): ANP32A PCDHGC4 AIF1 GLIS3 SLC7A7 BIRC3 SUV39H2 POU2F2 POLDIP3 LRRN1 GAB1 ACOX1 TBX6 UNC93B1 ANKLE1 WBP2 CSF3 GNAI3 ABCB9 GNAI2 CCL2 GADD45A EGR2 TM4SF1 CREB3L4 CRBN EFNA5 MTA1 GBE1 ATP6V1E2 TIAL1 CRABP2 NFIC RAB25 PTGIR KCTD2 TULP1 PRLR RFTN1 MET PLCG2 CDK2 PDK3 BET1 CAPN11 AKAP8L DIAPH1 INTS5 RNMT SLC25A10 STAT2 ZNF706 TCIRG1 IQCE LRCH4 EIF4G1 KRT13 REC8 PTOV1 SLC33A2 ALDH3B2 MAFK GM2A C1RL TMEM170A MLXIPL RIPK1 SLC43A3 AKAP1 PTGES CA7 S100P EGR1 MED14 CNTLN PSMB9 WDR44 ACIN1 PTK6 FOXK2 ANXA4 H3C12 CSF1R HSH2D PARP12 PKLR BAHCC1 QTRT2 SH3BP5 PCK2 CCDC88B PTPN7 FGF18 FRS3 AP1M2 SPON2 UBXN1 ACSM3 PYGL CCNF PLAUR EEF2 MMP17 TPST2 ACTN1 SSH1 ZNF566 FSCN2 PTPRG ITPR3 IGF2R FOXRED2 FZD4 OSGEPL1 SSR1 ARID5B PEPD RFXANK WARS1 EGFL7 FUT7 BAZ2A TMEM97 PIGK C1S TMOD3

Column: 41419_2023_5788_MOESM4_ESM.txt--Unnamed_15
Caption: combining the ARACNe inferred TF targets and the TF target database (ARACNe_hTFtarget_combined, Supplementary Table **S3**)  Supplementary Table S3
Genes (122): VDR IMPDH1 SERPINE1 MYOF SH3PXD2A ALOX5AP BCL3 IL24 SET MLPH ANKS4B CCDC9 KYNU TFRC PRAP1 CCR6 TMEM190 SH2B3 PSTPIP1 CLCN6 TNS1 KIAA0319L C2CD2L TIMM8A QRICH1 EEF1D ADNP PA2G4 MIA2 KDELR2 RHOF ETV4 SNTB2 PPP1R15A GABRR2 UCKL1 MVD CSNK1D MRPL2 CLEC16A SP1 SDHC KBTBD2 FRAT1 KIF11 ALDH4A1 INTS3 MYL4 USP5 RCSD1 ADAP1 NFIL3 PYGL CATSPER1 POLA2 CAMSAP1 MED29 LDHA HMGB2 RGS14 HIC1 REC8 SRGN SCAMP2 NBEAL2 CASP8 DAPK3 GLI4 PIK3R3 TCIRG1 HIP1 RAET1E ALDH1A2 GLCCI1 ARC CHSY1 NIBAN1 TRAF4 RARA HEATR1 TAPBP TMEM9 CSF1 RAB5C SBNO1 NR1H2 RGS5 SAMM50 APOA5 CALR TREX2 MANEA MAPK8 ITGB8 EML2 ADCK1 CDC50A BRD4 TBX2 ZNF217 DAXX CRYAB AKT1S1 SIX5 RPS6KA1 GNPAT LIF PLEKHF2 OTULINL ACBD4 SERPINB6 PERP RNPS1 S100Z IL10RA UXT KLRD1 PCDHGC3 STX16 IQCE CAPN10 MAPK14

Column: 41419_2023_5788_MOESM4_ESM.txt--Unnamed_16
Caption: combining the ARACNe inferred TF targets and the TF target database (ARACNe_hTFtarget_combined, Supplementary Table **S3**)  Supplementary Table S3
Genes (125): PPP1R15A CCDC59 TLE1 SLC2A1 ABCC1 MED12 ZNF839 RHOH NEMP1 IVD BSDC1 UBE3C ATN1 CCL11 RUNX1 LIM2 APBB2 ING4 ADGRE2 DSCAM JUNB SERPINE1 DEPDC1 RABIF EPB41 TLCD3B CHMP1A NFKBIL1 RAB8A ACP2 OGFR NCAPG2 TPM4 APOE HSP90AB1 CD248 TRIM22 MAF CDC20 THRA CAPN10 WARS1 PPM1K TACC1 USP39 SH3BP1 SF3B3 ADAM15 LFNG OGG1 MYBL2 CUEDC1 HIF1A GNAI2 AKAP13 PADI2 SGK1 PLTP KPNA5 ZP3 ADAMTSL4 RBPMS SKP1 TES PNPLA6 SLC16A5 ZFP36 IKBKG ZNF512B ADNP MCC CYB561 NFKBIA ADAM11 TGFBR2 ANP32A PHACTR2 PTGR3 PEAR1 MELTF MYOZ3 CLDN9 DCP1A RIPK3 PITPNM2 FNBP4 TNFRSF10C ATP6V1E2 DYNLT2 APOL6 ZNF524 SLC6A6 AK2 USP2 CTBP2 DCTN4 CD55 CLOCK STAM2 UPP1 RAB25 ABCA1 ACBD4 TTN CBL LAMC2 BBLN RSAD1 HDGF CMTM1 ECE1 TRIM39 ALG2 TM9SF1 APOA5 CCND2 PARP10 FTL CITED2 MTA1 PLK3 SPTBN2 UBQLN4 ADAT3 GEMIN7

Column: 41419_2023_5788_MOESM4_ESM.txt--Unnamed_17
Caption: combining the ARACNe inferred TF targets and the TF target database (ARACNe_hTFtarget_combined, Supplementary Table **S3**)  Supplementary Table S3
Genes (121): LHFPL2 ATP8B3 FCN3 CD2AP CD80 ADM2 ITGA3 TMTC1 SOX4 FXR2 VIL1 RASSF4 ITGB5 HROB STAP2 ESD NPTN APBB1IP BUB1B IER5 DEDD2 AHDC1 PIK3AP1 SLC7A10 NINJ1 P2RY2 DCTN1 IRF2BP2 BEST3 CARD14 LTAP1 ZNF862 TRMT1 RASIP1 CORO1B NKIRAS2 BAIAP2L1 KCTD20 TOP2A EIF4EBP2 TBC1D10C ATP5F1B SCNN1A WWTR1 FOXO4 CHST14 SLC35C1 SP140L MLXIP ARHGAP45 ARID5B CYP2S1 OSM PLEKHG2 DDX19A GADD45B LIN9 PGK1 ARHGAP30 RHOQ SBNO2 UBC EDC3 PAQR8 INF2 S100A10 EEF2 SERTAD1 FBXW2 FKBP14 UPF3A TLK2 GADD45A OSBPL7 GP1BA METTL26 LUC7L ZFAND2A EXOSC4 ATN1 CORO2A USP21 PTH2 PACS1 BCL2 DNM2 RHOB BATF2 VAPA GNL1 RBBP8 DTL PPL SKIL KCTD12 SRF POU2AF1 GLUL RRP12 MYO1B MAST4 TRIO RAE1 IGSF22 SLC2A1 CHRNB4 CYB561 PML MGAT2 TNFRSF10D EDEM2 NTRK1 TBC1D22A IFITM2 NOP53 MB FOXN3 TNXB PLAUR NFKBIA GPR137

Column: 41419_2023_5788_MOESM4_ESM.txt--Unnamed_18
Caption: combining the ARACNe inferred TF targets and the TF target database (ARACNe_hTFtarget_combined, Supplementary Table **S3**)  Supplementary Table S3
Genes (117): NUCB1 PTGES CD48 P2RX6 RNF34 CCDC69 EPB41 CENPF PTMA EIF5 RECQL LYN SP1 PTPN6 DTNB COL1A1 ARHGAP4 EDEM2 DDIT3 CDK9 MAPRE1 SLC4A2 E2F1 CEP55 ECSIT LIMS2 VPS72 ARID5B CNP SACK1A PSD4 SHFL FNDC3B DUSP5 AZIN1 DIXDC1 SUFU BCAN ITPR3 PIP5K1C PDCD11 SLC29A1 ARFGEF2 N4BP1 EPCAM ARF6 PORCN ERCC1 ARRDC5 DNAJC17 TRIM31 STON2 CRYZL1 BNIPL RUBCN ABI1 THOC6 RSF1 WIZ ZBTB7B MPZL1 LMAN1L SMARCB1 SAMD9L KLF2 FOSB MTNAP1 SPRY1 ATP6V0C TNFRSF10C TAF6L ATP2A3 DSE SSX2IP CREB3L4 SMARCA4 INTS4 GPLD1 CIDEB PDE9A FSTL1 TAF8 MGAT3 PTPRH UNK CYB5D1 FKBP5 EPOR EPS8L2 SGCA SMNDC1 HAT1 APOA2 DEDD CEPT1 GDF15 PYGL MAPK1IP1L MAPK15 NPB PDE8A MCM2 RPA3 ZSCAN2 CREM CSF3R CYP24A1 H1-10 PLB1 ADM EML4 TRIM21 HSPA12B CEBPB KIFC1 SPAG4 APOC1

Column: 41419_2023_5788_MOESM4_ESM.txt--Unnamed_19
Caption: combining the ARACNe inferred TF targets and the TF target database (ARACNe_hTFtarget_combined, Supplementary Table **S3**)  Supplementary Table S3
Genes (118): ARHGAP27 RRBP1 PSEN1 NCOA7 ICAM1 TRIO RNASE4 LRCH4 LY96 FGF19 NFIL3 GANAB IFI35 MRPL38 PYCR1 ARL6IP5 MMP11 FLNC RHOB MED17 DNAJB1 PXN SOX12 DBN1 BIK ANP32B SYNE2 CALCB SIL1 CD7 GDF15 MRTFA SGSM2 MRPS35 VAMP5 COL5A1 TYMP RBMS1 RECQL5 GIPC1 EMP3 IL17RC CCDC9 FOXH1 CENPK NUMA1 ARL15 TPP1 PTP4A2 PCBP2 NR4A2 FLRT1 TAP2 GTPBP4 IFT57 H3C1 MAP2K7 MDC1 KLF10 RERE CA12 TSKS PRKACA TRIM21 ANXA1 CCN6 TFRC FAAP20 ARTN RTRAF EPHA4 CCNF DGAT2 CD52 PACRG SMG7 USHBP1 IFI30 XPO7 LAMA3 ADHFE1 CHST5 COL4A1 YIPF4 TBX6 TMED2 CRADD MAN2A1 ING4 PNPLA2 ANGEL1 CDC7 RAD51AP1 CDH16 GLI1 ACSM3 TPX2 POMGNT1 GPR35 PGS1 AMPD3 CDK6 PTPRB H1-3 SARDH SLC25A12 GATAD2A MARF1 FN1 RAB5B ZNF556 HJURP STRN CD302 BAX ZNF7 BLOC1S1 BHLHE40

Column: 41419_2023_5788_MOESM4_ESM.txt--Unnamed_20
Caption: combining the ARACNe inferred TF targets and the TF target database (ARACNe_hTFtarget_combined, Supplementary Table **S3**)  Supplementary Table S3
Genes (112): S100A1 IVD PIERCE1 GFOD2 AHCYL1 TNFRSF12A PHF1 LRBA KLF6 GNAI2 NCBP2 NAGPA FCGRT NPC2 STK10 F12 USP49 CTDSP2 BLVRB GNA15 CROCC SETDB1 BTC DOLPP1 ARRDC3 ZNF678 PDIK1L SERTAD3 CRIP1 DNMT3B CDC25A IFIT2 MAP2K6 GGCT FKBP5 ABCA7 DUSP1 BUD23 C1orf35 CLDN4 TOP3A SHC1 E2F5 RAD9A LPAR5 SERPINH1 KRT86 SACK1H CEBPB CACNA1I BTBD2 THOP1 ZBTB35 PTGR3 SPOP DNAJB1 IL2RG CDYL CDCA7L ASCL2 ALDH1A2 MC1R PSME2 CA12 AGTPBP1 UBA7 ALDOA APLP2 MDM4 CYP11A1 WDR74 RREB1 ARF6 BRD2 ANXA2 H1-1 DUSP2 TUT1 KLF5 CDC6 AMPD3 RENBP ARID5B NPBWR2 CYTH1 MAP4K1 TMEM106A CAST ATAD3C ARID1A SKI TRIB3 BORCS6 PRPF6 CD2AP RAP2B CLK2 BCL7A EIF1 TICAM1 KCTD15 ISOC2 EIF3D ATF7 ROBO4 EIF2B3 USP16 SLC39A13 BMP1 ANO9 HYAL1 MFSD1

Column: 41419_2023_5788_MOESM4_ESM.txt--Unnamed_21
Caption: combining the ARACNe inferred TF targets and the TF target database (ARACNe_hTFtarget_combined, Supplementary Table **S3**)  Supplementary Table S3
Genes (112): FEM1B TPM4 B3GAT3 TMPO MAGOH SGK3 ATP5F1A TNFAIP8 TTF1 WDFY2 HYCC1 MAPK3 CIMAP1B PTPN22 MAPKBP1 GADD45B MDC1 GPAA1 B4GALT2 CHRM4 SCNN1A GNAL RAB25 FOXN3 UNC45A VSIR RIPK2 PRUNE2 CAPNS1 COL4A2 PEX13 XPNPEP1 SNF8 ANXA9 TLN1 HHEX SNRNP70 DNAAF4 INPP4A SLC6A6 IFIT3 ARHGEF10L SETDB1 MAP2K3 MYCBP2 PPP1R15B PKP2 MAT2B PLSCR1 CAMK4 IRF6 PLAUR NADK ADAT3 GYPC CCNP ABCB1 HMOX1 KHSRP CLPTM1 TMEM143 EPHB3 TLR1 ZNF764 HES5 CYGB IGF2BP3 CD19 CDC20 CSPG4 PORCN RENBP PIGF RBM22 ZSWIM9 ITGB6 MCC TRAF1 SERPINE1 ZNF276 GANAB PPP4C CUL7 CA12 CYP24A1 ATP6V1D YIPF2 NUP37 TRIM31 SNN MAP3K2 CIITA CSK IKBKE NECAB3 DHX34 TNFRSF18 MALL ASF1B RSL1D1 ACLY MED16 HNRNPM ETF1 UBR2 RIN1 E2F1 VPS37C FNDC3B NCR3 IDI1 BCL6

Column: 41419_2023_5788_MOESM4_ESM.txt--Unnamed_22
Caption: combining the ARACNe inferred TF targets and the TF target database (ARACNe_hTFtarget_combined, Supplementary Table **S3**)  Supplementary Table S3
Genes (110): KLHL21 LMAN2 RPA3 LIMA1 FOSL2 OGA LRRC8C SLC2A4 REXO2 FZD7 KRI1 AKT2 C20orf144 TNFAIP3 SPPL2A RAI1 STAT3 EHD2 MRPL38 PAPSS2 PIGP MTNAP1 PCDH1 CBX4 CDCA3 GNA15 FCHO2 IGSF9 GARIN4 CDC50B GTF3C5 NLRP1 VIPR2 NAGPA CTBP2 IL1R1 AZIN1 ITPR3 IRF1 UBE2H FNDC8 XYLB HERC5 NFKBIZ ARHGAP4 H3C12 RNASEL PRKCH MLX OTUD4 PNPLA2 ACOT2 SPATS2 KCNK6 DDR1 NFATC3 STIP1 WDTC1 SLC44A4 ANKRD28 ACAP2 CASP5 MCAM SELENOT CIAPIN1 RNF111 SMC5 SLC7A7 SMARCD1 CDC42EP5 SHC1 PRTFDC1 PLCB3 AQP3 IFRD1 WFIKKN1 DQX1 ARSJ MRPL44 GPSM3 ZBTB20 RASAL3 PLK1 ZFR UPK2 SSBP3 TRIM27 CARD10 MLLT1 PLD3 ASB2 VCL P2RX6 RREB1 JDP2 MAPKAPK3 YPEL2 ZNF581 TTC21A IKBKE GORASP2 CAVIN1 CTBS MYBPC2 IGF2BP2 COQ7 SIPA1L1 VASP TOP2A TNFRSF10D

Column: 41419_2023_5788_MOESM4_ESM.txt--Unnamed_23
Caption: combining the ARACNe inferred TF targets and the TF target database (ARACNe_hTFtarget_combined, Supplementary Table **S3**)  Supplementary Table S3
Genes (108): BBC3 ITGA5 ALDH1B1 TK2 IRF1 ITPKC LTB4R PMVK SCARF1 MINK1 KRT75 CEBPB MCPH1 DSE HES7 CASKIN1 APBB1IP RNF7 TBCC RIOK3 PHETA2 RBM4B BFSP1 E2F6 MEX3A SH2B3 CXorf38 RRM2 SLC39A1 TNPO1 CCNI NOL3 DEPP1 FOXRED2 AMD1 HECTD3 ELL CNPY4 DENR ALDOC TJP3 WBP2 CHD7 AGPAT2 SCNN1A ACLY TNFRSF12A PAK1IP1 CD2BP2 DUSP12 RIPK1 SRGN MACO1 CTSO ENO3 KLHDC8B RBM34 SFPQ BUD31 TNFRSF1A DIO1 RAD54L2 GDPD3 TSC22D4 NBEAL2 KIF2C CARD14 CENPT DCUN1D5 HACL2 HEXB VPREB3 KCNJ14 DYRK2 ATP6V1A NR6A1 CAPG FGD1 UBR2 LOX STARD10 GPRC5A ITPRIP LBR SAMD13 NOL9 FAM174B LY6K CHRNA2 CNGA1 KSR1 MED24 LGALS2 CXCL9 TMF1 FEN1 SSBP2 PNPLA2 SERPINA1 CETP ZYX ABCC3 MYADM AKAP10 SCRT1 PTBP1 PPAN CTSC

Column: 41419_2023_5788_MOESM4_ESM.txt--Unnamed_24
Caption: combining the ARACNe inferred TF targets and the TF target database (ARACNe_hTFtarget_combined, Supplementary Table **S3**)  Supplementary Table S3
Genes (103): CDC5L PSMC3IP FADS1 BCL9L CCDC9 CIZ1 NEK6 CDC42EP1 GDF15 PRNP PPP1R15A DPYD CDKL1 BGN HAT1 SF3B4 MPZ GCH1 LTAP1 ATP13A2 TOMM34 SLC38A11 WFIKKN1 KCNH4 SERPINB1 CAP1 H1-1 USP39 POLR2F TROAP BBC3 ISG20L2 SLAMF8 TRIP10 RAB35 ATP6V1G1 FSCN2 SCARB1 MAFF TMED5 FUBP3 ANXA9 HSF4 COL27A1 CNIH2 TRDMT1 SAMD9 SDC4 TMEM140 BRCA1 FAM114A1 TCIRG1 IRAK1 SAMD10 SLC2A9 GSDMD EMG1 ZNF358 NFKBID RAD54L ADSS1 SCAPER ITGA5 NAV1 ABCA7 PRKAB1 DDX42 PDGFB ANK1 ZDHHC1 DHX34 USP20 FUS RECQL4 APBB2 HDLBP PML IQGAP1 MMP11 CAPNS1 SACK1F ZNF513 TRAF2 RIN2 TRIM27 PRAM1 DIAPH1 CA12 BCL3 AASS HTR3B PAX8 DDX54 NRL RPL41 LHFPL2 CDKAL1 DOCK2 APOLD1 ANXA2 RANBP10 LETM1 PTGES2

Column: 41419_2023_5788_MOESM4_ESM.txt--Unnamed_25
Caption: combining the ARACNe inferred TF targets and the TF target database (ARACNe_hTFtarget_combined, Supplementary Table **S3**)  Supplementary Table S3
Genes (100): RASGRP2 KLF9 RCBTB2 MORN1 CCNH SQOR ARFIP1 TMEM168 AVIL FCER1G MMP25 IER3 ZNF207 REC8 NFKBIE CLDN9 CASP8 CD79A DDB2 NUP93 ZBTB11 IL15RA TCF7L2 ARHGDIB MYO1A MCM6 VDR DCST2 RREB1 CDK9 RFC4 CCNL1 AGFG2 RAC3 VPS13C CRTC1 CLTB KREMEN2 CSF1 CEBPB LGALS1 ABHD4 MATR3 SCAMP4 KDELR3 SLC34A3 EGLN3 ZNF510 EBF1 TMEM9 SOX4 SH3BP1 WAS GANAB CSF3 PSMB8 POFUT1 TRIP11 TBC1D20 C11orf68 PRDM1 CEACAM21 RSPRY1 AKIRIN2 CHMP4A ADAMTS1 IQGAP2 POLR3A CAVIN1 AFF1 UGCG MBD3 FUT5 TRIM25 PTPRB HIF1A IL1R1 ZNF668 ABCC3 SPN IRX5 AURKA PTPN6 ZC3H18 CD34 YAP1 KLHDC4 CCDC28B SMG7 JUNB ANKRD13D PHLDB1 PRR15 MAN1B1 FCGRT CHRDL2 AP3D1 PLA2G3 REXO2 ARSJ

Column: 41419_2023_5788_MOESM4_ESM.txt--Unnamed_26
Caption: combining the ARACNe inferred TF targets and the TF target database (ARACNe_hTFtarget_combined, Supplementary Table **S3**)  Supplementary Table S3
Genes (98): P2RX1 FBXO32 VAMP5 UPK3A USHBP1 AP3D1 PTGIR PLCG2 CDC25C DNAJC16 FKBP8 BCAR3 CST9 RAB3D MORN4 ZNF22 PARP11 G3BP1 FEN1 ZFHX2 GJC2 ATP5F1B CNN1 IL15 BCL3 ITK PURA ELL BNIPL PTPN6 CDCA8 TNXB RBM17 PSME2 CENPB FAS TOMM40 RPS6KA1 SOCS3 ZFAND5 CD44 PLEKHG4 MMRN2 MAPK7 ZNF143 CTSC KLHL23 DUSP15 NEMP1 PCDH12 USP7 TRAPPC9 ACOX1 APBB2 TBXAS1 AIP ZNF768 OLFML2A KCMF1 CXXC1 CHSY1 MAPK1IP1L LOXL2 PPP4C CCNL1 ATP5F1C TCIRG1 IFITM3 SUPT5H CSRP1 IL2RB LY6G6C GAPDH GRB10 BZW1 ACIN1 UNG CEBPE MCC AMPD3 GRTP1 CDK2 AP2S1 ANP32B SNAP23 BHLHE40 CYP1A1 RASGRP3 KYNU GET3 CCDC40 SPAG9 LRRC8E CFLAR WDR18 SETX NOAZFP SLC29A1

Column: 41419_2023_5788_MOESM4_ESM.txt--Unnamed_27
Caption: combining the ARACNe inferred TF targets and the TF target database (ARACNe_hTFtarget_combined, Supplementary Table **S3**)  Supplementary Table S3
Genes (98): CD44 ITK TSNAXIP1 TIMP1 TSFM TRIP6 SMAD3 CEL EIF2AK3 IL4R GRK2 STAT4 PRSS21 CHMP1B ARID5A MXRA8 EEF2K MEX3C FIP1L1 ZNF70 LRRC8B C6orf62 PRKAB1 DNAI1 SGCB ARPC1B CBX6 ARK2N CST3 C6orf89 S1PR4 TRAF2 LTBP2 HTT TNFAIP3 TAF5L GOLGA5 TMEM63A CAND1 PPIL2 ALDH18A1 COL5A1 ANP32E DNAJB12 MCL1 VIM MARCKSL1 FCRLB PPFIA1 DNAJC18 TBL2 TPX2 JAG1 PHACTR2 USP3 TUBD1 CAPZA1 COL13A1 ERAP1 TNIP1 ATAD3B NDUFB7 PAFAH1B2 MEF2A EDN1 RBL1 ALDH4A1 FAM120A CKAP5 TMBIM1 PPP4R3A PAX8 DNASE2 ENG PDIA5 STARD10 REPIN1 MUC5B GAS2L2 ZNF775 SELPLG MEF2D CAVIN1 SACK1C CCDC57 ACAP1 RRP12 FAM124B ST6GALNAC4 PHC2 ZNF318 PLEKHA4 ATF7IP ICAM4 LTBP3 RARG ADD1 GBP2

Column: 41419_2023_5788_MOESM4_ESM.txt--Unnamed_28
Caption: combining the ARACNe inferred TF targets and the TF target database (ARACNe_hTFtarget_combined, Supplementary Table **S3**)  Supplementary Table S3
Genes (98): BNIP2 U2AF2 TYROBP RGS3 MXD3 ANAPC2 TBC1D10B SLC12A3 SORL1 FCHSD2 ZNF668 PRKAR1A PALLD ATOH8 ASCC3 MINK1 RUNX2 TMEM71 TARS3 PTGES LIMK1 PLAC9 ZCCHC14 PLXND1 SPTBN1 SEC11A TMC6 DDX17 MGST2 HSPA6 FKBP7 NAT14 CNGB1 FKBP10 RALGPS1 MYH9 TSNARE1 ZNF608 PRSS23 RFWD3 ITLN2 IER3 PPAN GPR150 MAML1 TMCO1 NUDT14 SUPT4H1 LAMB2 GYS1 CC2D1A ATP13A2 DUSP5 FSCN2 MAP2K3 CLIC1 BUD31 SMC5 TMEM63A ITGB2 FGR CTSB CDC6 EBPL GNB2 ARL2BP ACP2 EDN2 RBM7 PELI3 RUNX1 MYL11 LTBP2 GSR TARS2 CPLX3 BRSK1 GLYCTK CIZ1 BTN3A1 GGA1 WNT5B GPSM3 HAMP BYSL UCN2 CXCL10 TRMT61A EHMT2 NT5C CTNND1 LPXN CSNK1G2 ELL TBC1D4 EGR1 ATP6V0A1 LMBR1L

Column: 41419_2023_5788_MOESM4_ESM.txt--Unnamed_29
Caption: combining the ARACNe inferred TF targets and the TF target database (ARACNe_hTFtarget_combined, Supplementary Table **S3**)  Supplementary Table S3
Genes (93): EPHA2 ITGA5 NEU3 SH2B2 PIAS4 NLRP12 CCM2 LYL1 ZCCHC14 NHSL3 CALD1 MOV10 SCO2 MYEOV FLNA LDAF1 SP100 GLI1 C2orf42 APC2 TOB2 ATN1 SERPINE1 FOS RPL36AL DAPK3 COX6A2 TNFAIP3 UTP3 CPSF1 GPR153 ARHGEF16 UBA7 AP1S1 PRCC SIPA1 SPOCD1 SLC12A9 PIAS1 RCOR2 NSD3 CRY2 DDX60 B2M ATP2A3 HERC1 WIPI1 FAS MBNL1 SSR2 GIMAP2 ZWINT DDX20 ACY3 PCID2 TM6SF1 HSPA8 SMOX UBA1 ABCA2 CCDC28B SALL4 S100A16 SPAG9 ZNF524 PHC2 GNAT1 THAP1 EFNA5 LTBR SOAT2 ANTXR2 CLPTM1 MMP28 MRC2 CDK4 SIPA1L1 PHLDA2 THRA CLMN PBXIP1 PTPRJ GDF15 CEP43 FPR1 HNRNPC AGRN COL11A2 IL1RAP SLC34A1 CBX5 SCARB1 CAVIN1

Column: 41419_2023_5788_MOESM4_ESM.txt--Unnamed_30
Caption: combining the ARACNe inferred TF targets and the TF target database (ARACNe_hTFtarget_combined, Supplementary Table **S3**)  Supplementary Table S3
Genes (92): KCNIP2 RUNX1 RNF130 MKNK1 CDK6 JUN EFNA3 HES7 SACK1H RAB20 CSNK1G2 PLOD3 SMG7 MKNK2 ARHGEF3 ESPL1 ACTR2 UBTF PARVG LIPT1 TRIM40 ZFYVE21 LDLRAP1 RARG P2RX1 PSMC3 PIK3AP1 GRK2 ZBTB7A SLC4A8 KRT7 SCD EMG1 PICALM CSNK1D APOL4 ABL2 RALY CAVIN1 ARHGAP25 SDHB PLEKHA4 ABR OSBP ZNF512B SYNGR4 TES TCTN1 TAP1 NIBAN1 ELF3 GINS2 PATZ1 TNRC6B PSMD9 PIM1 BCAM SPC24 FCHSD2 ILF3 SH2D4B STARD5 SLC29A1 SLC9A7 CNOT3 ASB16 RHBDF2 PPARGC1B RPL17 CDV3 CD79A PCBP1 CDC42SE2 IPO9 CXCL2 PCOLCE CREB3L4 THBS1 HNRNPF ATP6V0A1 CRYBA4 EMP2 GBP1 UBE2I HCST FBXL14 RAPGEF3 MGST2 ARRB2 CBFB GALNT2 ZNF7

Column: 41419_2023_5788_MOESM4_ESM.txt--Unnamed_31
Caption: combining the ARACNe inferred TF targets and the TF target database (ARACNe_hTFtarget_combined, Supplementary Table **S3**)  Supplementary Table S3
Genes (91): IRS2 SLCO4A1 GSN STAT6 MMRN1 LDHD ATXN7L1 AP2B1 SCN4A ATP6V0C SLC43A3 DDX60L EMP3 RBBP4 DOT1L EIF4EBP2 HROB EEF1AKMT2 CHSY1 CCT4 GIMAP6 FAH FAM120A MED25 P2RY2 ADAM22 CRY1 SPAG6 TUFT1 HRK EGLN2 ZNF324B CCDC40 GNA13 TEDC2 ESR2 FAM89B IFITM2 JMJD1C SAMD10 PPP1R15A MPP3 ATP6V0A1 DENND1C TMOD3 PSME2 BTG1 UCKL1 PPP4C ACAA1 CRYGC SHD MRPL13 WWP2 LRP10 DAB2 NXN NPM1 IFRD1 RARS2 FAM174B GALNT2 APBB1 MCL1 CUEDC1 ANTXR2 MB MCOLN1 ARRDC2 ENG TNFRSF12A STAT2 FAM111B TLR6 IRF2BP2 USP39 SH3BGRL3 NRBF2 MPPE1 CACNA2D4 OSBPL9 EIF1 JAML ANKRD16 SGTA CDC42EP1 IL13RA1 ZNF771 ADAT3 TARBP1 PRDM7

Column: 41419_2023_5788_MOESM4_ESM.txt--Unnamed_32
Caption: combining the ARACNe inferred TF targets and the TF target database (ARACNe_hTFtarget_combined, Supplementary Table **S3**)  Supplementary Table S3
Genes (88): ALG10 PLEKHF1 MYO1F TBC1D10C LIFR CPD PCOLCE EIF4A2 CCT2 EFNA1 CAVIN1 POLR2L A4GNT RBM12 ZNF821 CSF2 CSNK1D DNAAF5 YJEFN3 CIRBP SENP2 SNPH ZMYM3 STARD8 ZNF462 RUNX1 OAF UBE2L6 PFN1 CNPY4 ETNK2 ELF4 TFF3 DNASE2 IFITM5 MMP10 ASF1B PXDN MMP25 PHTF2 BCL2L1 ERP27 CXCL2 PRSS33 EIF2B1 HLA-DMA SNRPD2 FAM178B MRPL48 PKLR ODAD4 P4HA2 FBXW5 MDM4 TBX6 GBP2 PKN1 PLD1 PTTG1 ZDHHC22 ENG PRDM2 SH3BP1 EPB41 SAMD4B SMARCA4 BANF2 DAPK3 PRSS36 MRTFA DDA1 NEK2 ILRUN RHOC ZNF250 IFNGR2 SNRPA PLEKHA4 RSAD1 CLIC1 BBLN DGKA TNF GMEB2 RAB27A ME2 TEX14 FXR2
